Gene lists read by software from the paper's tables and supplementary files (Rummagene). Names were converted to human gene symbols, whatever the organism studied; row order is not kept.

Genes (38): TMPO KIF14 PCNX4 PLPP5 ELMOD2 DHRSX NUCB2 ZNF718 UTRN SS18 SLC40A1 CEMIP2 NDUFB6 ARID4B CTHRC1 RUMY2 PUM1 PSMG1 GSTA4 ADM EPAS1 ABCB1 CARD16 LDLRAD3 NBPF14 RHOBTB3 TDRKH CCDC15 CNOT7 RRM2 RTKN2 ASPM VAPA DHX9 DNAJC21 VPS50 HBEGF CCDC18
Column: v1.xml-Table_1-Symbol

Paper: PMC3608751
